Source: Rummagene, which extracts columns of genes from supplementary tables. Genes are given as human symbols even where the study used another organism, and not in the table's order.

Genes (41): AKT1, AMER1, ARID1A, ASXL2, AURKB, BAP1, BCL2L1, BCORL1, BRCA1, BRIP1, CARD11, CCND2, CD79A, CDK12, CDKN1B, CEBPA, CHEK1, CRLF2, CTCF, CUL4A, DAXX, DIS3, DOT1L, EIF4E, EPHA3, ERBB2, ERCC3, ESR1, EZH2, FANCE, FANCM, FGF12, FGF4, FGFR3, FLT3, FOXP1, GATA1, GEN1, GNAQ, GRM3, H3-5
Column: pbae009_supplemental_file.pdf-0-ABL1

Genes (41): KRAS, LTK, MAP2K1, MAPK1, MDM2, MERTK, MKNK1, MSH2, MTAP, MYCN, NCOA3, NF2, NOTCH1, NRAS, NT5C2, NUP93, PAK5, PAX5, PDGFRA, PIK3C2B, PIK3CD, PIM1, PNRC1, PPP2R1A, PRKAR1A, PTEN, PTPRT, RAD50, RAD52, RB1, RHEB, ROS1, RSPO2, SDHAF2, SF3B1, SLC34A2, SMAD4, SNCAIP, SOX9, SRSF2, STAT5B
Column: pbae009_supplemental_file.pdf-0-KLF4

Genes (42): H3-4, H3C8, HOXB13, ID3, IGF1R, IL7R, INSR, JAK1, KDM5A, KEL, KMT2C, LMO1, MAGI2, MAP3K1, MCL1, MEF2B, MPL, MST1, MYC, NAV3, NEGR1, NKX2-1, NOTCH4, NSD2, NTRK2, PAK1, PARP2, PDCD1, PGR, PIK3CA, PIK3R2, PMS1, PPARG, PRDM1, PRKN, PTPRO, RAC1, RAD51C, RARA, REL, RIT1, RPS6KB2
Column: pbae009_supplemental_file.pdf-1-HIST1H2BD

Genes (43): ACVR1, ALK, ARAF, ARID5B, ATRX, AXL, BCL10, BCL6, BMPR1A, BRD7, BTK, CBL, CD274, CDH1, CDK8, CDKN2B, CHD2, CREBBP, CSMD1, CTNNB1, CYP17A1, DDR2, DNMT3A, EGFR, EPCAM, EPHB1, ERCC1, ERG, ETV6, FANCC, FANCI, FBXW7, FGF23, FGFR1, TENT5C, TGFBR1, TNFAIP3, TP63, TSC1, UGT1A1, WRN, XRCC3, ZNF217
Column: pbae009_supplemental_file.pdf-1-TAF1

Genes (43): ABL2, AKT2, APC, ARID1B, ATM, AXIN1, BARD1, BCL2L11, BIRC3, BRCA2, BTG1, CASP8, CCND3, CD79B, CDK4, CDKN1C, CENPA, CHEK2, CSF1R, CTLA4, CXCR4, DCUN1D1, DNAJB1, DPYD, EMSY, EPHA5, SDHD, SH2D1A, SMAD2, SMARCD1, SOX17, SPTA1, STAT4, SUFU, TCF7L2, TET1, TMEM127, TOP2A, TRIM58, TYRO3, VHL, XPO1, ZBTB16
Column: pbae009_supplemental_file.pdf-2-SDC4

Genes (43): FOXL2, FYN, GATA4, GNA11, GREM1, H3-3A, H3C12, H3C4, HGF, HLA-C, HSP90AA1, IFNGR1, IKZF1, INPP4A, IRS1, JUN, KDR, KLHL6, LATS1, LYN, MAP2K2, MAPK3, MDM4, MET, MLH1, MSH3, MTOR, MYD88, NCOR1, NFE2L2, NOTCH2, NRG1, NTHL1, NUTM1, PALB2, PBRM1, PDGFRB, PIK3C2G, PIK3CG, PLCG2, POLD1, PPP2R2A, PRKCI
Column: pbae009_supplemental_file.pdf-2-FLCN

Genes (43): ERCC4, ETV4, EZR, FANCF, FAS, FGF14, FGF6, FGFR4, FLT4, FRS2, GATA2, GID4, GNAS, GSK3B, H3C1, H3C10, HDAC1, HLA-A, HRAS, IDH1, IGF2, INHA, IRF2, JAK2, KDM5C, KIT, KMT2D, LRP1B, MALT1, MAP3K13, MDC1, MEN1, MITF, MRE11, MST1R, MYCL, NBN, NF1, NKX3-1, NPM1, NSD3, NTRK3, PAK3
Column: pbae009_supplemental_file.pdf-3-ERBB3

Genes (42): ACVR1B, ALOX12B, ARFRP1, ASXL1, AURKA, B2M, BCL2, BCOR, BRAF, BRINP3, CALR, CCND1, CD74, CDH18, CDKN1A, CDKN2C, CHD4, CRKL, QKI, RAD51, RAD54L, RBM10, RHOA, RPA1, RUNX1, SDHB, SGK1, SLIT2, SMARCA4, SOCS1, SPEN, STAG2, STK11, TBX3, TGFBR2, TNFRSF14, TRAF2, TSC2, VEGFA, WT1, YAP1, ZNF703
Column: pbae009_supplemental_file.pdf-3-PTPN11

Genes (43): ABRAXAS1, AKT3, AR, ARID2, ATR, AXIN2, BBC3, BCL2L2, BLM, BRD4, CCN6, PDCD1LG2, PHOX2B, PIK3CB, PIK3R3, PMS2, PPM1D, PREX2, PTCH1, PTPRS, RAD21, RAD51D, RASA1, RET, RNF43, RPTOR, SDHA, SETD2, SHQ1, SMAD3, SMO, SOX2, SRC, STAT5A, SYK, TEK, TET2, TMPRSS2, TP53, TRPC5, U2AF1, XRCC2, ZBTB2
Column: pbae009_supplemental_file.pdf-4-PARP3

Genes (43): CUL3, CYP2D6, DICER1, DNMT3B, EIF1AX, EPHA2, EPHB4, ERCC2, ERRFI1, EWSR1, FANCD2, FANCL, FGF10, FGF3, FGFR2, FLT1, FOXO1, GABRA6, GATA6, GNA13, GRIN2A, H1-2, H3-3B, H3C13, H3C6, HNF1A, ICOSLG, IGF1, IL10, INPP4B, IRS2, KAT6A, KEAP1, KMT2A, LATS2, MAF, MAP2K4, MAX, MED12, MGA, MLH3, MSH6, MUTYH
Column: pbae009_supplemental_file.pdf-4-CSMD3

Genes (41): CBFB, CCNE1, CDC73, CDK6, CDKN2A, CHD1, CIC, CSF3R, CTNNA1, CYLD, DDR1, DNMT1, EED, EP300, EPHA7, ERBB4, ERCC5, ETV5, FANCA, FANCG, FAT1, FGF19, FGF7, FH, FOXA1, FUBP1, GATA3, GLI1, GPS2, H3C11, H3C2, H3C3, HDAC2, HLA-B, HSD3B1, IDH2, IKBKE, INHBA, IRF4, JAK3, KDM6A
Column: pbae009_supplemental_file.pdf-5-BTG2

Genes (41): NCOR2, NFKBIA, NOTCH3, NSD1, NTRK1, P2RY8, PARP1, PCDH11X, PDK1, PIK3C3, PIK3R1, PLK2, POLE, PPP6C, PRKDC, PTPRD, RAB35, RAD51B, RAF1, RECQL4, RICTOR, RPS6KA4, RUNX1T1, SDHC, SH2B3, SLX4, SMARCB1, SOX10, SPOP, STAT3, STK40, TCF3, TERT, TIPARP, TOP1, TRAF7, TSHR, VEGFB, XIAP, YES1, ZNRF3
Column: pbae009_supplemental_file.pdf-5-MYOD1

Genes (42): ABL2, ATM, BLM, BRCA1, BRIP1, CARD11, CBL, CDH1, CDKN1B, CHD4, CHEK2, CTCF, CUL3, DCUN1D1, EED, EP300, ESR1, FANCA, FANCG, FGFR1, FGFR2, FLCN, GATA2, GATA3, GRM3, H2BC5, KIT, MAP2K4, MLH1, MSH3, PALB2, POLE, PRKDC, RARA, SDHAF2, SDHB, SF3B1, SMAD4, SPTA1, TGFBR2, TOP2A, TSC2
Column: pbae009_supplemental_file.pdf-6-Unnamed_0

Genes (44): AKT1, APC, ARID1A, ATRX, BAP1, BARD1, BRAF, BRCA2, CDK12, CDKN2A, CREBBP, ERBB2, GNAS, H1-2, KMT2A, KMT2D, LATS2, LYN, MAP3K1, MET, MSH2, MSH6, MYC, NF2, NFE2L2, NOTCH1, PARP1, PCDH11X, PIK3CA, PIK3R2, PMS2, PREX2, PTCH1, PTPRD, PTPRS, RAD54L, RICTOR, RPTOR, SDHD, SMARCA4, STAG2, STAT3, VEGFB, XPO1
Column: pbae009_supplemental_file.pdf-7-KDM5C

Genes (22): EGFR, FANCI, FLT3, FOXA1, GRIN2A, IRS1, KEAP1, LRP1B, MAGI2, NF1, NOTCH3, NRAS, NTHL1, PTEN, RB1, RECQL4, RET, ROS1, RUNX1T1, SDHA, SOX9, TERT
Column: pbae009_supplemental_file.pdf-8-DICER1

Paper: PMC11092399
